Paper: PMC13659674
Gene lists read by software from the paper's tables and supplementary files (Rummagene). Names were converted to human gene symbols, whatever the organism studied; row order is not kept.

Column: mmc1.pdf-2-Unnamed_0
Genes (29): PTMA HELLS REG3A TUBB SMC4 LYZ CENPF HMGN2 TUBA1B CCNB1 NUCKS1 OLFM4 MKI67 CENPE FABP5 HMGB2 ASPM H4C3 TMPO TOP2A H2AZ1 SLC12A2 PTTG1 NPM1 AGR2 HMGB1 TFF3 STMN1 NUCLEOLIN

Column: mmc2.xlsx-Table_S3-Table_S3_Differentially_expressed_genes_among_epithelial_cell_states_States_1-3_identified_by_pseudotime_analysis
Genes (1235): AGPAT2 SLC26A3 CYBA GATM GALNT3 PCK2 CD44 TXN WDR1 TCEAL4 LIMA1 NECTIN3 TPX2 AADAC NBN CENPE SMC2 CYP2C18 NUCB2 CCDC34 DMBT1 PLSCR1 TUBB2A SUPT16H ZG16B PDIA6 ERO1A SLFN5 NR4A1 NDUFB2 ERBB3 SGO1 SCD CTSB HSPE1 EPN1 SULT1A2 LMO7 MT1E ZZEF1 DDT VNN1 CYP3A4 TMEM97 SOD1 LAMC2 ENC1 TCF12 PTGR1 CFTR KRT20 PPA1 PLCB4 RPL7 PLOD3 ANP32E SLC46A3 DUSP1 ABHD4 RETSAT GSTA1 ASPM RIPK2 DNASE1 CD47 CCT3 RNF7 CDHR2 TMPO SPINK1 RPA3 HOXA9 CDX1 C6orf62 LAPTM4B PLAAT4 ATP5IF1 CAMK2D TRIM31 CASP5 CHCHD2 ADD3 HADHB ELAPOR1 NCAPG SDCBP2 LGALS3 COX17 VPS33A CITED2 RPS20 BTNL8 NAPRT HMMR ZFAND2A COL6A1 TCP1 NFE2L3 AMN LDHA TPM2 SCIN CDCA8 HLA-DMA CYSTM1 GPRC5B HINT1 PSMB1 SFN ECI2 CACYBP IPO5 HADHA TM9SF3 SBDS BFAR MUC4 ITGB4 H1-2 ATP2C2 GALM PKM SSBP1 CMIP MT1X GPX2 GKN1 SRP9 MYL6 FAM3B SNU13 ATRX EPHB2 ITGB8 SLK CKLF EEF1B2 ARHGAP24 ARHGEF28 CENPU MT-ND2 GADD45B AOC1 ADH4 ERGIC1 SLC12A2 EIF3H MAOA RPS26 TOP2A TM4SF1 CLDN15 HOXA13 TACSTD2 MAGED1 SACK1E SLIRP SLC25A37 SEC61G DYNC1H1 CYBRD1 ZKSCAN1 RBIS CHCHD10 SLC9A4 ETS2 LBR ONECUT2 LMAN1 PPDPF FMOD JCHAIN CYP20A1 MIMS2 GGCT NDUFB3 PCLAF ESCO2 COX6A1 BTNL3 CCNG1 EML4 IFI35 H1-3 TNFRSF12A MMP24OS CCDC186 APOA4 SNRPD1 KCNE3 MS4A8 HES1 SNRPE MRPL36 NFIC S100A4 DPEP1 SNRPB2 PPP1R14D ANKRD22 FCGBP HIPK2 ENAH HSD17B2 MAPK3 CTSZ PGC SGK1 ACTN1 RNASE1 FBLIM1 S100A14 H2AC8 CFL1 TSPAN3 TMEM263 KLF5 RALA MYO7B SPATS2L CDKN1A GPR160 MMP7 HNRNPAB CBR1 SRI IRF1 MT-CO1 FARP1 HOXB7 RARRES1 CDX2 REEP6 THOC2 RPL22 SELENBP1 MBOAT2 ATP1B3 SYTL2 RHOB MT-CO2 DYNLL1 BPTF AGR2 SLPI POLR2K ASRGL1 NOP56 LSM5 RPL3 COX7A2 MISP BTG2 CDC50A SLC35G1 DDIT3 MYH14 PSMD1 ARL14 SF3B6 MIS18BP1 CHORDC1 ZFP36L2 IFT172 CENPW KIF11 HLA-DRB1 TMEM120A RND3 CBX5 TCEAL9 MEP1A STMN1 COX6C DDX27 DDR1 OGDH PLP2 DUSP4 DUOX2 HNRNPU ZFP36 KHK HES2 SLC4A4 ARL4A RABAC1 DGAT1 SERP1 INTS13 H1-0 NDUFB10 GLUL COXFA4L3 ARMCX3 IMPDH2 SMIM14 C12orf75 PTMA PSMC2 RPL14 ACTB KLF4 ACAA1 FAM3C MOGAT2 DSC2 HKDC1 MT1G HLA-B ENY2 PLIN2 MPST NEDD4L BPIFB1 NR1H4 OTULINL PPP1R1B DPP4 TSC22D1 ATP5MK PMAIP1 ACSL5 MSI2 ERH FKBP2 TMA7 RPL23A S100A16 LMO4 COL17A1 MKI67 SKP1 ALDH6A1 MT-CO3 NAB1 BUD23 ATP5PD SLC25A6 ASS1 BCL2L15 RGS2 SMARCA1 CNDP2 MED21 MYO5B EPHX2 FAM3D ETV5 TCF25 COX7B MT1M PSMB9 GAPDH LCN2 NPDC1 FOXQ1 FAT1 SYNJ2BP ETHE1 PLEC CERS6 MRPL15 ADI1 SCP2 MT-ND4 MYL12B YWHAE HMGB2 CLU CENPF MGST3 ERBB2 TMT1A HSPB1 HNF4A TCEAL8 BCAS1 CDC42EP1 MUC17 DKC1 ACADS PIP5K1B MUC13 GIPC2 PALM3 BLOC1S1 HSD17B11 MME GPRC5C TSPAN1 CKS2 SKAP2 COX20 RPS28 GCNT3 TAX1BP1 C1orf115 BUD31 BLCAP PTPRZ1 AURKA DDX21 PNRC1 FABP1 CYP2J2 MT-ATP6 HIGD1A CTSS COBLL1 ESCO1 ANKRD40CL AREG C1QBP UQCRH MAGI1 BANF1 LITAF TMPRSS2 RNF213 RPS2 MDK CD320 HEXB MSLN KNOP1 IL33 CCNB1 CLRN3 RPL29 CCDC68 DAB2 MARCKS JUN IFI27 ACO2 HMGA1 PRDX1 TMEM45B PRR11 TSPAN8 CYRIB IQGAP2 PLIN3 ISG15 LRIF1 CEBPD HEPACAM2 TRIP11 HOOK2 CHCHD7 TMEM176A ATP5MC1 RAD21 PFDN6 TUBA1C GSTM3 TOR1AIP2 EIF5A CLDN7 NUTF2 C6orf58 HOMER2 EMP2 ZG16 FNIP2 CIAO2B ATP5ME LMNA UBAC2 H3-3B DST PDIA5 RAN ABRACL BTG1 AHR PGA3 PSME3IP1 NR0B2 SMIM24 MIEN1 SMS CPNE1 VPS13A H2AZ1 PLAAT3 FOXA1 RPS9 SERBP1 PHB1 LGALS4 ADIRF LEPROT SLC9A2 HLA-A AKR1C3 SPDEF IDH1 ARHGAP18 NPM1 CKAP4 SLC67A1 MTTP NASP MYO15B CDH17 S100A11 MXD1 SREBF1 AKR7A3 CENPK GSTM4 MT-ND3 DSG2 DCTN6 PCK1 GATA6 IGF1R CD74 MRPL3 CXCL3 ARSD SMC4 XRCC6 BICDL2 ESYT2 SNRPB TMEM256 PDCD4 SOX9 ATXN7L3B NUB1 MYO1A CHD1 ATP10B MPC2 SAR1B S100P PGA5 EPHB4 FUT6 RASSF6 HMGCS2 SH3YL1 B2M RAB27A TMSB10 CTDSPL TMEM54 SLC25A36 UBE2C NFATC2IP SERPINB6 MT-ND4L LIPF JUNB ERLEC1 TGM2 AKR1B10 ABHD11 RNF186 U2SURP DECR2 HSPA1A RRBP1 DEK RGS4 CLDN3 GGT6 TUT4 ATP5MF RSRC1 ENTPD5 CPLANE1 SPINT2 TMEM123 ITGA3 PRSS3 EXD3 PDXDC1 PGK1 DHFR MUC2 ELOC RTN4 MEP1B QPRT HDLBP SULF2 CLDN1 SMIM22 ATP6V1G1 ARPC5 RBM39 RPS27A VSIG2 FCGRT GRN ADM PERP HLA-DPA1 EFCAB14 HOXA11 SNRPF ANXA13 EPHB3 FOXA2 ATP5PF SULT1B1 TCIM MLEC SPCS1 JUND SFPQ DCXR ACSS2 FXYD5 BIRC5 RANBP1 KIAA0319L APOL6 AZGP1 NFKBIZ VDAC3 TFF1 SEPTIN7 MVP EIF3F ITM2B CXCL5 DUT SI GNAQ POMP GALNT12 FAHD1 ADH1C ACAA2 CIRBP PFN1 CCNA2 KLF9 SLC28A2 SH3BGRL3 RBM8A ROMO1 BSG C11orf86 ARHGAP11A SNRPD2 UQCRB C16orf89 HEBP1 SEM1 PRAP1 XDH SH3RF1 TOX3 EZR PEBP1 CKAP2 SUCLG1 NDRG1 FLNB DDC KNL1 CD24 CHP2 STK38L UBL5 CD9 ABCB1 YWHAG TM4SF4 ARHGEF38 PIGR KLF6 SCARB2 LUZP1 CES2 ID3 TFF3 EPSTI1 SUN1 CAMK2N1 CSTB CCT6A SGO2 RHOBTB3 LYZ CST3 UGT2A3 ACTN4 MT1F KPNA2 IFI16 SNRPC CIAO2A BCAP31 SMIM10L1 PCNP TFF2 EMB DDIT4 HNRNPA2B1 PI3 APOC3 HSP90AB1 TTK GARS1 GPA33 SRRM2 RAB7A UBE2V2 EEF1D ISCU SLC35A3 CAPZA2 EIF2S1 H2AZ2 CD2AP GSTK1 CNOT7 USP53 MT2A KCNE2 EID1 SOX4 CCND2 SOD3 PAPSS1 SELENOH PPP1R16A SH3BGRL2 ANKRD10 IARS2 AQP5 TMEM176B KIF13B CEP85L VIL1 PAICS FOXP1 PPP1R15A GK AHSA1 MIA2 EPRS1 TPI1 NOP53 NAA50 DBI GCNT1 MSMB EPS8L2 DNAJB1 PHLDA2 PBLD SSBP3 TRMT112 PCNA CROT TTC3 CYB5A TMEM219 RPS27L SLC40A1 APOA1 FUS ADRM1 KCNK1 PRDX4 PDZK1IP1 GSTP1 CKS1B ALDOB ZCRB1 GLRX RHEB IER5 PRKDC ASAH1 CEBPG STOML2 CXCL17 MAL2 NICOL1 KRT19 PNP STK3 CEACAM6 ABHD3 MOGAT3 TMBIM6 HLA-C BNIP3 KRAS OAT ATP5MC3 ATAD2 FABP2 MECOM RASD1 PSMB6 CNIH4 WDR45B CPS1 CEACAM5 RPLP1 IL32 PSMB5 SAP18 MUC3A BAIAP2L2 GNA11 CLIC1 AMD1 CIDEB TAF1D MAF HTATIP2 CCDC107 MYL12A FAM234A SUB1 MT-ND1 CALM1 CSDE1 GADD45G SERPINA1 RPL34 DEPDC7 TXNDC17 TUBB4B PABPC4 EPS8L3 MRPS35 UBB FDFT1 NHERF1 NFIA LRATD1 DGKD NR2F2 ABCG2 IFITM2 H1-4 ANXA10 MRPL14 COX5B FABP5 CORO2A ZNF706 IFITM3 PCBD1 SULT1C2 LPGAT1 CD82 NOLC1 HERPUD1 RESF1 FOSB FAM107B CHRM3 PPIA ACSL3 C12orf57 FBP1 IER2 POU2AF1 SEC62 COMT DECR1 PSMB3 DYNC2I1 CCDC91 GCC2 PSMA2 PARP14 CYC1 TUBB ZNF503 TM4SF5 CDC42EP5 USH1C ERBIN KIF20B CRYBG1 STARD10 GALNT7 TMEM245 HMGB1 BDH2 PTTG1 CREB3 LEPROTL1 NDUFB4 SKIC3 LACTB2 DTYMK TM6SF2 CSKMT GDA IDH2 SLC15A1 SLC5A1 UBL3 CCNI CXADR RRM2 STIP1 TM4SF20 PEPD HLA-DRA GPX4 MUC6 RPL22L1 CYP3A5 HPGD HBA2 TDP2 WFDC2 CDKN3 PRPF8 VMP1 NDUFS6 SUCLG2 ANXA2 S100A6 FUT9 SAT1 CLDN4 BRI3 NDUFB9 ID2 ENO1 UFM1 AQP1 DNAJB4 RPS6 PRR13 RPL38 PGAP6 PRKCI HNF4G EIF6 VILL CLDN18 TMEM181 EGR1 JPT1 VIM SLC4A7 PPARG CTSA PCSK5 CENPX SYNCRIP ARPC1B HLA-F PSME2 TMSB4X CDC20 GBP3 ALDH1A1 GBA3 CYP2S1 ARL6IP1 NFE2L2 SLC25A5 CTSE CREB3L3 APOB LAMB3 DHRS11 SULT1A1 PHGR1 VPS36 GNL3 TFRC SMIM31 SEL1L3 PLBD1 COXFA4 NTHL1 REG3A ELL2 BHLHE41 SH3BGRL TLN1 IER3 ERICH1 TMED4 ATP1A1 RPL19 MBIP DCAF13 EIF3E RPL5 FOXA3 TRABD2A HSPA1B NFIX SPDL1 HMGN2 TUBA1B ITM2A TKFC FBP2 NFKBIA ADTRP HELLS PTPRK COPS5 CCL25 HEPH PTPRA ARFGEF3 GFPT1 CA9 HLA-DPB1 RHOC IFI6 S100A10 TESC SLC39A5 PIBF1 SPINK4 CALB1 TMEM106C VSIG1 NDUFC1 CDCA7 ATP8B1 RPL6 HDDC2 CEBPB TCEA3 REG4 AHNAK MRPL13 PYCARD NME3 RPF2 LTF TXNIP PSMD3 PSMD11 SELENOP SLC2A1 TKT RBP2 TMPRSS15 ADAM9 C3orf85 B3GNT5 AGR3 MGLL OSBPL3 RAC1 CEL SOX2 VDAC1 SELENOK TMC5 MT-ND5 PFDN2 KRT18 EDEM3 PRSS8 MAP1LC3B RIOK3 RPL30 BOLA3 RGMB A1CF RAB5IF TIMP1 CCT5 ALCAM MUC5AC CDK6 TARS1 RPL13 GUCY2C MACC1 RPL11 FAU C1orf21 ULK1 PPFIBP1 CDHR5 DLGAP5 TMEM253 UQCRQ SLC20A1 ANXA1 SEPHS2 SNRPG IRX2 DIAPH3 SQLE TM7SF3 ADAM28 CMBL H4C3 EEF2 RPL9 PSMB2 KIF5B CTSH FUT8 GPRC5A SPTBN1 HNRNPA3 LRRFIP1 CASP1 ANAPC16 PARP4 RDX RPL8 PLEKHS1 IFNGR1 REG1A FOXN3 ZFP36L1 PSMA7 CHMP2B CPNE3 PUM3 SCAND1 PTGES3 MT-CYB POLR2J MGST2 TUBA1A KCTD12 B3GALT5 MET PDCD5 HSPD1 KLK1 CMAS SRPK1 CAST YWHAZ TPMT NEK3 PLAC8 ALDH3A1 HDHD3 GFER PLOD1 AKR1C1 PSMD14 FAM13A EPCAM FUOM FOS PSCA YWHAB TNFAIP8 MRPL32 NT5C3A VDR DNAJC10 GNG12 PSMA3 OTC ATF3 NCOA4 OLFM4 NEDD8 SUPT20H COX5A ACADVL RGS5 OAS1 SIGMAR1 DDX60L RPL13A NME1 HSBP1 LY6E GADD45A ITGB1 TPM1 LGALS2 BEX3 ETFA MALRD1 CCT8 CRYL1 RPS18 H2AC6 FGFR1OP2 ASPH GABRP NTN4 MT-ATP8 BAZ2B KRT8 MCM4 WASL CYCS DNAJC15 ECT2 PLGRKT CBX3 IGFBP2 ITGA2 NOP58 SLC6A19 UBC ANPEP TMEM98 CCL15 NBEAL1 SYNE2 XBP1 MRPL18 SNTB1 CALM2 MUC5B LAMA3 PLS1 ATP5MJ CD55 CEP55 ALDH2 AZIN1 HBEGF KRT7 GSTA2

Column: mmc3.xlsx-Table_S5-Table_S5_Differentially_expressed_genes_in_TCGA-STAD_samples_with_high_Enterocytes-S3_signature_scores
Genes (1852): TTR IL5RA GRIA2 CCL21 SLITRK2 RGS9 NTN1 CNTN1 AKAP12 LRRC4C KLHL34 SGCA AP3B2 MMP16 MPP2 RBP7 SIAH3 CLIP4 DTX1 BMP6 MATN2 NEFH C1QTNF9 PPP1R3C SNX31 ATP1A2 PCDH9 FBLN2 ANGPTL7 CST5 NYAP1 PHYHIPL TMEM45B COPZ2 MAPT ANGPTL5 NEFL GPM6A PCDHGC5 DCT ANKRD2 CCDC198 WSCD2 ZIC2 GREB1L TMEM132C MXRA8 ADGRD1 KBTBD12 MFAP5 KCNH2 AMPH PAK3 ADHFE1 DEPDC1 NOS2 ATP2B3 RAD51AP1 HTR3A ZFP28 SCN2B RYR3 MYOT SGO1 MMP23B TMEM100 SLC8A2 DSCAML1 LGI3 RTN1 ST8SIA3 PPP1R9A ACTL8 RHBDL3 ITGA10 GTSE1 KIF15 FLG MARCHF10 PRPH LINGO3 PDZRN3 DRD5 CCNA2 DKK1 ADAM23 GPR88 TNN TRIM63 MS4A2 ABI3BP ISLR2 GYPC MAB21L2 TBX18 PGM5 RAI2 SLIT3 SNURF TMEM130 TCF7L1 GFRA3 CACNA2D2 EFHD1 SRPX BMPER TDRD10 TRPS1 ASB5 ASPN THSD7A RASSF9 REEP2 PLA2G2A COL4A5 KLF8 GAS1 LGI2 SYN3 CLXN BICC1 CPED1 ORC1 ZNF528 PSAT1 CTNNA3 MAS1L CADM2 CNKSR2 B3GALT1 ZNF483 MYB PLIN4 LINGO2 NEK2 EMX2 PLXDC2 NUF2 CDCA3 MEDAG LIPI GABRP C14orf132 SEMA3A CDKN3 LDB3 MAB21L1 PCLO ACTC1 CFL2 HPGDS SYT11 PTX3 CKS2 JPH2 ELANE CDK15 TCEAL6 VLDLR SEC14L4 SORCS3 PDZRN4 BAALC ADRA1A KCNK3 ID4 ASTN1 ADGRG7 AGR2 SLC7A14 CDC6 NBEA ATP8A2 ZNF454 SCN1B TPM2 KRT222 WSCD1 FCER2 NPR3 PTPRZ1 H2AC4 FAT3 SORCS1 PCDHAC1 SLC7A3 GDF6 DMGDH ENTREP1 GLRA3 ZDHHC15 TCEAL7 TENM1 TSC22D3 DES PCDHA2 FILIP1 CYP11A1 SYT6 KIF1A PCDH10 CLEC17A DNALI1 RASSF8 EHD2 ACSS3 EPHX3 RELN TLR10 MMP24 CGNL1 COL21A1 CCDC80 RYR1 PHOX2B SYNE1 UBE2QL1 CARTPT MXRA7 EMILIN1 TSHZ3 SCHIP1 MAEL RORB PCDHGB6 APBB1 PCSK2 FXYD6 GAP43 CIDEA FCER1A KCNIP3 KLHL4 NACAD ZCCHC12 DMRTA1 ZNF423 PTGIS MLNR CSDC2 CDCA8 GRIN2A ANKRD35 GLP2R EPHA3 P2RX2 ADCY5 FBXO32 KCNS1 VSTM4 SCN3A WIF1 SCN2A FBXO27 GABRG2 PAPPA2 RBPMS2 PCDHB5 EPHB6 RSPO3 ACKR1 AHNAK2 KCND2 EPCIP TCL1A PRICKLE1 EPHA4 SGCD BTNL3 SHISA6 TAGLN3 NTRK3 EYA4 CSRNP3 FAXDC2 HOPX PLD4 MAN1C1 PAPLN MTUS2 COL8A1 TMEM252 TYRP1 NUDT10 TIMP3 PODN SLC27A6 PTPN5 ATP1B2 CPE TMEM132B PKHD1L1 WNT9B LEPR NCAPG BHMT PKD1L2 IL33 ZCCHC24 ANKRD29 ZNF843 SPARCL1 A2ML1 EDA2R ART4 ERVFRD-1 GREB1 CHRD ALK FHL1 RASD2 GHR TMEM178B CBX6 ENPP6 CENPA CLCNKA FXYD1 CXCL1 NTRK2 SOX15 PKNOX2 NDNF CCDC9B PREX2 LCN6 ODAD2 PCSK1 PRSS3 SOHLH2 HAND2 SRRM4 GINS2 DPYSL4 LTBP3 SLC35F3 FLNC CHST8 PCP4 GFPT2 GALNT13 HEPACAM ZMAT1 ADAMTS10 AUNIP SULT1C4 IL1RAPL2 ZFP92 PPP2R3A COL16A1 TIMP2 SORBS1 MYOCD DTNA GCSAML POLQ SLC45A1 SH3GL2 CDO1 DDR2 GALR1 TAGLN PTPRD KLF15 PCDHA3 DCN CDT1 LRRC26 C1S ACADL GLIS2 GABBR2 ARHGAP11A CCDC178 NMUR1 SCN9A MCM10 PHYHIP SYT15B DPYSL3 RUMY4 VWC2 LIMS2 MAGEE2 THNSL2 ZNF471 LIX1 ABCC9 ELAVL3 EN1 RERGL NRG2 C1QTNF2 HPSE2 ARNT2 MPDZ LRRIQ1 PTPRQ PLXNA4 POU6F1 RASGRP2 KCTD16 FGF7 PNMA8B MAPK4 FCRL1 CERS1 CDC25A CLU PLP1 CCL25 KCNB2 ANXA8L1 CYP8B1 DCX SLITRK4 PHYHD1 KIAA0408 DYDC2 KCNMA1 LRCH2 PTN VPREB3 ZNF662 SORCS2 CRTAC1 FHOD3 ZCCHC18 CLEC4F H3-7 PRDM6 NCCRP1 LRFN5 CDH10 UNC45B ADCY2 LCN10 MGAT5B ZNF728 SLCO2A1 RND2 PLAC9 FCRL2 CD109 SYNPO2 DGKG SNCA FRMD6 CMKLR2 MFAP4 OGN CNTFR TXNDC2 CFAP91 MAP2 BMPR1B SSBP2 IGSF11 RTL3 BLK MYLK SNORC SLITRK6 LILRA4 PCDH8 CACNB4 ETNPPL PDGFRL PRRT4 TMEM35A MICU3 SLC35F1 ZSCAN18 TAFA4 AKT3 TNS1 PTCHD1 SLIT2 FGF2 CMA1 PTPRS SYNGR1 APOB CDH19 EPHA7 PCBP3 STXBP5L CORO6 GASK1A RIC3 ZNF385B DTL TUBA1A NLGN1 SHE PPP1R1B SIX2 METTL24 TSKS RASGEF1C SLC4A3 CXCR5 GFRA2 NPTX1 LRRN1 HAS1 USP51 HMGCLL1 ADAMTS1 MRGPRF FOXD3 LRRC18 JHY EVC2 HIPK4 MAP1A POU3F3 PCDHGA2 ADRB2 GALNT15 MYO16 CACNG6 STON1-GTF2A1L PRDM8 ZNF208 NECAB1 PRG4 HMCN2 XG REG1A GFRA1 CRISPLD2 COL14A1 SKA3 NTF4 CDK1 STEAP4 GPR17 NFASC FLRT2 FAM163A HSPB7 CAND2 ABCA8 ANO5 LPAR1 SLC2A4 PCDHB3 SYT15 EPHA6 LRP1B DOK5 PPP1R1A CMYA5 CCNA1 SLC16A12 TAS1R1 MEOX2 ZNF582 FRMPD3 DCHS2 FREM2 CTNND2 KLF14 RUNDC3A CEP295NL CYP4A11 NAV3 NHSL2 C3 GRM6 SLC12A1 AVPR2 KCNA1 SPX ADGRB1 AGTR2 RIMBP2 PDE3A PRKCB BRINP1 FAM107A MS4A1 AURKA SFRP5 CYS1 KLHL30 SELP ASPA CXCL12 NPAS4 NSG2 CBLN4 PCDHA13 FRZB CDK14 SPART DEPP1 TSPAN2 STOX2 NOX5 SPOCK3 PYGM CLGN NGFR SMO FAM110B KLF9 SYNC RBM20 ZBTB16 CILP CDK5R2 CACNB2 FXYD2 KCNA4 MS4A4E CDC42EP3 TAFA5 DIRAS3 C1GALT1C1L ADAMTSL4 PTGDS CNR2 TSPAN11 DEFB124 NOS1 ST8SIA6 YPEL4 VENTX ANTXR1 HSPB3 CRHR1 PCDHGA3 FCRLA GXYLT2 PDE1B SERPINF1 SFRP2 RBMS3 NCAM2 CFAP54 TCF21 DCAF12L2 USP44 CDC25C NKAIN2 DCLK1 NOVA1 SV2A NCS1 SHISA9 CPZ AMH CYP1B1 HOXA11 GPR78 MYRIP ZNF470 KCNH3 SST SNAP91 TFF3 SYPL2 CALY CPA3 AR P2RY12 PLPP7 FAM229B POPDC1 C1QTNF3 SMOC2 RBFOX3 ALDH1A2 WWTR1 RECK CCDC180 VGLL3 SYT10 GAS7 TMEM200B PCDHGC3 RAB3C VIT UNC13C PCDHGC4 KCNK2 ADRA1B PTH1R CLIP3 SCN4A CHRNB4 GPR162 KCNG3 INHA PGR ENTREP2 SMIM10 MMRN1 DLGAP2 CD22 ST8SIA1 MYBL2 BMERB1 VIPR2 ECEL1 HTR2A PCDHA4 CPAMD8 ITGA7 EDNRA CCL14 SCG3 PCDHA11 CHODL CAP2 CBFA2T3 RPS4Y1 FABP4 TUB COL4A3 KCNT2 CDCA5 CR2 KCND1 KLHL38 RPRM ZNF626 EMILIN3 ADGRB3 GABRG3 RGS11 TMEM255A KHDRBS2 PRKAA2 MYBPC1 PCDHB4 IGFN1 DYNC1I1 HGF CSMD1 C16orf89 UCHL1 CDH17 KRABD1 DPP10 CYP17A1 EYA2 TTC28 LRAT TRIM58 CRHR2 IGFBP6 PTPRN PRELP TRIM40 ANKRD6 TCEAL2 PURG APLN CNTN2 ARMCX2 EVC PLAAT1 IQSEC3 KLHL13 CECR2 CCNB1 OGDHL ZSCAN23 SYT1 BMP3 TFPI2 SPTBN4 SCN11A LURAP1 ERICH5 NDN MUC2 ZNF793 CACNA1B MN1 SLC5A7 COL4A6 ARL10 DLGAP5 PCDH15 CACNA1C SMARCD3 PDE2A ARMCX4 DNAJB5 FBXL22 CD1E SPAG17 KIF4A GREM2 NOG HSPB8 RTL5 ROR2 ZEB1 ANGPTL1 TMEM179 RGS22 ATCAY EBF4 PLXNB3 CPXM2 DPY19L2 CDCA2 TNR RGS4 NGF SESN3 CAPN6 GPER1 TMEM47 ZNF606 NPY5R HSPB2 B4GALNT1 L1CAM ZNF829 NHLH2 CD207 VANGL2 RET HOMER2 TEX15 ADGRL2 PRND PCDHGB5 SMIM10L2B ANKRD33B ZNF677 ZFY ANKRD65 ADAMTSL3 PCDHGA12 HEYL CRLF2 NRXN2 SALL2 CADM3 SMAD9 DCDC2C SEC14L6 PCDHGA4 IL31RA SCN3B FREM1 LAYN TTLL7 ZFPM2 DGKI RTL1 KIRREL3 NCAPH ATP1A4 NALF2 ETNK2 ASPM FHL5 SMIM10L2A CYBRD1 SYN2 PTGER3 CCDC60 F13A1 ADH1B COL4A4 TENM2 VTN C4A DACT1 CELF4 COLEC12 MTFR2 PHOX2A JAM2 NLGN3 SHISAL2A STON1 DACT3 FOXF2 LRRC10B KCNE4 CYP7B1 MMP7 TPX2 FOXF1 DPP6 GYPE GRP ELN NPAS3 EXTL1 GALNT17 FAM133A DOK6 CNTNAP4 CLVS2 E2F8 PCDH7 ST6GAL2 SYT14 VWDE ATP8B2 CCN3 FLT3 KCNJ12 SEPTIN5 FGF14 MYL9 DGKB DTX3 FAXC PEG3 FNBP1 TRIM6 PCLAF KIAA1755 PBX1 C19orf18 KCNG1 LAMP5 ZNF880 FAM181B GRPR PCDHGB7 INSYN1 SRSF12 RNF180 PENK MGAT4C SRRM3 PTCH2 AMOTL1 SSPN CACNA1H PDE7B FBLN1 PTPRT SVIL AOX1 SCARF2 KCNQ5 SLC26A7 FAM178B CILP2 RADIL SPOCK1 ZNF157 KLHL41 SCN4B TF ZNF518B PLA2G5 DDIT4L CD1C DOCK3 ZNF385D ASF1B TPST1 GRIA1 GPR142 TRO RAB40A SLC30A8 SSC5D AGTR1 DPT CLCNKB KCNA5 FIGN MKI67 SPHKAP FLNA CNGA3 CLMP ZNF135 RCVRN ELOVL4 ZNF695 SYT4 PLN PZP GPR26 LONRF2 PCDHA12 SCNN1G SOD3 FSTL5 SCN7A BNC1 PLEKHG4B SLC16A2 SLC16A4 ACTG2 DDX3Y CD300LG FAM180B SGCG FAM184A CNTNAP1 TIPE3 FMO2 AS3MT ITGBL1 RASL12 PABPC4L CABCOCO1 SLC6A16 AOC3 ARHGAP20 C1QTNF7 PCDHAC2 NRK FMN2 CYP27C1 HFM1 BACH2 KIF2C LEFTY2 KCNMB1 SNTG2 S1PR3 PBK PKIA PPP1R14A SNED1 CLEC3B NIBAN1 CCL20 SV2B MKX LDOC1 ZNF521 PCOLCE2 ARL4D AURKB STK32A LMO3 BEND5 FAM153A GRIK3 ABCA6 CTNNA2 TMEM74 EPHA5 TMEFF2 PRDM5 SHISA4 TAC1 BIRC5 CACNA2D3 GADL1 KIF6 MPPED2 GNAL ATP2B2 JPH4 SYNDIG1L PRKN RTL8B ANK2 ERBB4 CDH20 IGSF1 CDON TPSAB1 GLI1 PCSK9 KERA TSHZ2 TNFRSF13B SFTPD BEND6 EZHIP MMP3 CFAP90 MCC VEGFD MYOZ3 GREM1 MID2 ADD2 SGCE LMNTD1 MYL3 MLF1 CFHR1 FAM228A GPR20 LMO1 ARHGEF4 ZIM2 MAPK8IP1 NLGN4X MYH11 GPR27 SYT3 GDF7 MYBPC2 ZDBF2 PNCK SERTM2 NME5 HRNR PTTG1 NAP1L2 SHC4 GNG7 HJURP SPATA4 RERG NPR1 PLEKHH2 MRGPRE CLDN5 PDE6B RAB9B SLC7A2 HACD4 TMEM121 ITIH3 NPTXR FNDC5 NPTX2 C1orf87 BMX TRPC1 NRSN1 INA MAOB TMCC2 MOXD1 GALNT16 ZNF835 TUBB4A FGFR1 MOV10L1 ZNF354C SCGN BNC2 NKAPL C4B PLPPR4 MAGEE1 NIPSNAP3B LMOD1 DPYSL5 OLFM1 MARK1 CTXND1 FOXI2 MAP6 EXO1 TRARG1 SOBP INMT DACH2 HMMR SPC25 NIPAL4 ISM1 WTIP LRRK2 LHFPL6 NTS PRPH2 HPN ECRG4 SPIB PIRT REG4 ARHGEF25 C1QTNF4 ALDH1A3 NPY HS6ST3 AFF3 RNF150 PDLIM3 GLP1R PRICKLE2 STUM HPCAL4 CCDC136 FBN1 ATRNL1 SLITRK3 ARK2C ZNF229 LYNX1 SLITRK5 CST2 CRABP1 PCSK1N TRPM3 NFATC4 SYCP2L RIMKLB ELAPOR2 CDC45 SORBS2 SLC17A7 SLC16A7 IGSF10 THSD7B LHCGR CASP12 CNTNAP5 ISLR BUB1B SCRG1 TMEM59L PHLDB2 GSTM5 CYP24A1 TROAP DLX5 KLF17 RCAN2 SERP2 REG3A FOXC2 CCNB2 KIF18A MYMX ATP10B LRRTM1 SYNM ZNF727 ABCA13 NMNAT2 SHISAL1 TNS2 LGI4 POC1A PNMA8A TNC APCDD1L CHGB CX3CR1 FAT4 CASQ1 MAP1LC3C A2M PCDH11X UTY L1TD1 TRIM15 PTGFR FERMT2 CASQ2 PIANP MYO3A NTN3 SEZ6 PLD5 TENM3 PEBP4 PRKAR2B PMP2 GGT5 GPA33 PDK4 PACRG NEGR1 KLK13 REG1B GRID1 ADIPOQ BHMT2 PPFIA2 KIT BCHE SPMAP2L F8 WNK3 MAP1B OMD PRCD CTSF CRMP1 CNTNAP3 KLHL14 GDF10 KDM5D FBLN5 FGF10 SFRP1 PHF21B SNRPN GPRASP1 C8orf88 HLF NEXN TMEM132E TPSB2 CAV1 CHIC1 IGFBPL1 MAGEL2 COMP COL8A2 ENOX1 ZNF418 RGN SPATA21 GFAP HDX NKX6-1 STARD9 SERTAD4 TSLP MROH2B FAM81B HSPB6 CHRDL2 CCKAR GPR15 CNTN4 CNTNAP3B FBXL7 CELF2 P2RY14 RSPO4 CDH22 NOX1 VSTM2L CHL1 CDKL2 TXLNB RNF217 AARD CDH26 ANKS1B WFIKKN2 NRXN1 C7 MAPK10 GUCY1A1 ONECUT1 BRINP3 NMRK2 EML1 AQP4 PTHLH GLI2 HDGFL3 PI16 HSPA2 MEI4 CEP126 SLC14A1 FBXO17 LRRC3B LRRN4CL USP9Y RANBP3L GOLGA8M TGFB2 ATP2B4 GDAP1L1 TRPC4 CACNA2D1 WNT2B NTNG1 C20orf203 ADCYAP1R1 CACNG4 TUBB6 PCDH19 FTCD CAVIN1 MDGA1 RRM2 ESPNL KCNS2 CLEC2L PLPPR3 NUDT11 RGS7BP IGFBP5 PDE1A NPPC ZNF660 MSRB3 LARP6 KL KLHL33 TRIM9 HS6ST2 SPMIP5 ADAMTS19 RUNX1T1 SMYD1 NGB TSPYL5 IRS4 DNAAF9 SERPING1 MYOM1 ST8SIA2 ST6GALNAC5 TCEAL5 C3orf70 ACACB VXN ENPP5 RBM24 DCLK2 SPESP1 RSPO1 ADRA1D CRHBP LOXL4 ANKRD53 LRRC17 LIFR SLC6A2 SDK2 FOXM1 GLI3 ZNF541 PRUNE2 BARX1 KIF18B TRAM1L1 MMP12 MATN3 TPO GPX3 GPBAR1 NCAM1 CENPW HTR2B NEXMIF KANK2 PRTG SCTR DENND2C ENAM HYDIN HCAR1 ZNF676 SFRP4 STAC SHANK1 PALM CRLF1 GLRB CHRNA3 PLA1A CENPE CPEB1 C2CD4A PSD SCARA5 PNMA6A SLC8A3 DSCAM TMOD1 CTF1 GRIK5 MEIS1 GRIP1 DZIP1 AGR3 GPR62 DACT2 PCDHB7 NDP TWIST2 MYOZ2 ZBTB20 MIA EFNB3 AK5 CLEC10A SLC22A17 ADCYAP1 DPYS TLL1 CHRM2 PAK5 FRRS1L FAM216B SEMA3D RTN4RL1 MYEF2 NRP2 GINS1 BEX3 IRX4 GDF5 NAP1L3 ABCA9 ZNF667 TRABD2B ITGA8 KY KCNJ5 PHF24 DLG2 CHST3 CCDC8 NIBAN3 EBF3 SERPINA3 DIO3 SAMD11 RGS7 FGFBP1 FAM13C MAD2L1 DIRAS1 PNMA3 CXCL3 CLDN10 CHRDL1 CYP46A1 ADGRL3 KCNA2 KLHL10 SERTM1 CCKBR CCN5 LTBP2 PLA2G4C DNER CES1 CFAP221 SCN5A CCDC169 SMIM17 SLC24A3 OLFM3 SOX5 PCDHB6 SLC7A4 TNXB SAPCD2 CNN1 RNLS A4GNT TNS4 JAM3 CDC20 SMPX ESCO2 CORO2B FGF5 PDZD4 MAP9 HCN4 RGMA GSPT2 NPY1R NALCN CYP21A2 SBSPON CRISPLD1 PCYT1B SEMA3E PDLIM4 UBE2T KIRREL2 MAL PHGR1 CDX1 FAM124A FAM43B SNCG FABP1 EFEMP1 C11orf87 TNNT3 NEFM GRIK2 MND1 TRIP13 GABRA5 C1R MORN5 TECTA FDCSP MUC13 JAKMIP2 UNC80 CH25H NLGN2 RIMS2 MUSK SNAP25 AMER2 ACSM5 ADAMTS8 CLDN11 DHH BPI MED12L PPP2R2C TACR1 SLCO1C1 LDLRAD4 APOD RECQL4 ITGA9 PLSCR4 BEX1 GAPT WNT7A ADAMTSL1 SYT9 MDGA2 COL25A1 MAGI2 CPLX2 TDRD9 GPIHBP1 PWWP3B BOC SPEG ZNF365 SYNDIG1 PALMD TDRP HP TPSD1 CMTM5 BEX4 XKR4 MYT1L PI3 HIF3A CHST9 CST6 DIXDC1 NRG3 CCDC69 CIMAP3 SKA1 DMBT1 PYGO1 WASF3 NXPH3 RIMS1 CACNG7 SLC12A3 SETBP1 ADAM33 DRC7 FGL2 NDRG4 CEP55 TGFB1I1 PPP2R2B SEC14L5 TDRD12 LRRN2 SERPINA5 PRKD1 CCIN CACNA1G PPP1R12B MASP1 GPC5 ZIC5 DSEL TENT5B SLC18A3 ARMCX1 CDCA7 PKMYT1 CBLN1 NLGN4Y FAM135B IRAG1 THBS4 DAAM2 LAMA2 TOP2A WFDC2 CENPM CALN1 SEZ6L TUSC3 PTPN13 NKX3-2 E2F2 SHISA3 SCUBE2 PLK1 PCP4L1 LRRC55 SLC6A15 CPT1C KIF5A CTSG ASB2 HMCN1 PABPC5 MEOX1 RSPO2 FGF13 MRAS MYOC FIBIN SMIM31 SUSD5 MAMDC2 HOXA4 ZNF134 PLAAT5 XKR7 MGP ZNF536 CAVIN2 PDE1C TGFB3 CASP5 CCL19 TMEM52 KCTD8 PRIMA1 ZNF610 DBX2 NRXN3 PCDHA6 PDE9A EBF2 TMEM119 SEMG1 SCARA3 EFS P2RX6 PCDH11Y PRKG1 IGF1 STMN2 NR2F1 PDZD2 CADM1 TMTC1 KCNB1 ITIH5 WNT9A THSD4 IL34 CALD1 HTR7 CNTN3 ADAMTS18 PTGER1 ABCB5 SPATA31F3 EEF1A2 FAM180A GNAO1 TTK WDR17 TENM4 CUX2 FNDC1 OBSL1 BHLHE22 ACTN2 MELK ADRB3 SCG2 ALPK3 DMD ATOH8 PCDHB1 SCNN1B JPH3 PEG10 ARHGEF26 ACTA2 ALDH1L1 LGI1 SVEP1 PCDHA10 SV2C BEX2 LTBP1 LUZP2 SPON1 FOXP2 NT5C1A RIMS4 RBM11 SLC1A7 CRYAB STAC2 RYR2 TCF23 CDH2 TACR2 RNF212 CXCL8 REEP1 SOX21 ESR1 DYNC2H1 GPC6 ZNF568 CCDC85A CXCL5 RRAD RGS6 ZFHX4 ZNF382 TULP2 RPS6KA6 PLCXD3 LSAMP HHIP KCNIP1 CLSTN2 ADARB2 FAM124B ZNF853 OLFML3 PLIN1 STMN4 ATP6V1G2 RXRG ZNF415 CNR1 POPDC2 CDH23 UBE2C ZNF334 ZIC1 CENPF CYSLTR1 SLC9A9 AEBP1 ASXL3 SIGLEC6 DUSP26 TRABD2A CFHR3 COL19A1 VIP AKAP6
